Paper: PMC7852273
Gene lists read by software from the paper's tables and supplementary files (Rummagene). Names were converted to human gene symbols, whatever the organism studied; row order is not kept.

Column: media-11.xlsx-EV10A-gene
Caption: the virus+remdesivir group towards normal using both Recon 3D and Recon 1 models (Methods; **Table EV10A**)
Genes (87): SLC27A2 SLC26A3 SLC19A1 FBP2 GRHPR SLC3A1 SLC26A9 SLC32A1 LDHAL6A SLC26A2 SULT1A3 SLC5A1 SLC22A1 SLC5A6 ADH4 SLCO1A2 SLC2A2 PAPSS2 SLC2A3 BAAT SLC16A1 SLCO1B1 ALDH7A1 ADH7 FBP1 LDHB SLC4A7 ALDH3A2 BPNT1 MAOA RHBG ADH5 SLC6A12 LDHAL6B SULT2A1 STS ALDOA PAPSS1 SLCO1B3 SLC16A10 LDHC TYR SLC16A8 SLC29A2 SLCO4A1 SLC23A2 DLD UGT1A8 CYP2E1 UGT1A10 LDHA ADH6 SLC7A9 SLC16A3 SLC25A10 ADH1C SLC5A3 ALDOC ALDH3B1 TBXAS1 PNP ADH1B SLC23A1 SLC16A7 ALDOB SLC26A7 ATP10A PTGS2 UEVLD PTGS1 SLC26A8 MAOB SLC2A1 SLC26A6 HSD3B2 ADH1A CPS1 SDS HSD17B7 SLC22A2 IMPA2 RHAG ALDH3A1 GOT1 OTC ALDH3B2 IMPA1

Column: media-8.xlsx-EV7A-gene
Caption: target metabolic reactions mapped to 81 genes and 14 are targeted by known drugs (**Table EV7A**)
Genes (81): GAD1 CMPK1 INPP5D PIP4K2A SLC8A1 INPP4B SLC29A2 PIK3CB SLC1A5 NME6 GPX4 PIP4K2B UCK1 SLC7A5 PIK3CA SLC6A9 HCST PC CDS1 PIK3R1 INPP5E PIK3C2B NME4 PTEN SLC29A1 MTHFD1 SLC8A2 SLC8A3 PIP5K1C PIK3C2G PIK3C2A NUDT5 PIP4K2C MTHFD2 SLC36A1 PIK3R5 INPP5B PIP5K1B MTHFD1L PIK3R3 PYCR1 SLC16A1 PIK3C3 SLC6A14 ALDOA HAS3 SLC13A3 GPX1 PIK3CD NT5C3A INPP1 INPPL1 SLC4A5 SLC43A2 HAS1 SLC38A2 SLC27A3 INPP5J SLC22A5 ALDOB PRDX3 SLC1A4 SLC4A4 INPP5A UCK2 SLC38A1 SLC27A4 SLC43A1 PIP5K1A PYCR2 ALDOC SLC16A10 GUK1 SLC27A1 PIK3R2 SYNJ1 INPP4A HAS2 PIKFYVE PIK3CG CDS2

Column: media-8.xlsx-EV7C-gene; media-8.xlsx-EV7E-gene
Caption: target metabolic reactions mapped to 81 genes and 14 are targeted by known drugs (**Table EV7A**)
Genes (39): SLC1A4 SLC16A10 SYNJ1 INPP5B SLC38A2 PIK3C2A GAD1 INPP5E SLC27A1 SLC36A1 PYCR2 GUK1 MTHFD1 PIK3C2G PIK3R1 PIKFYVE PIK3R2 NME6 PIK3CA PYCR1 PIP5K1B SLC8A3 SLC6A9 INPPL1 UCK2 SLC29A2 PIP5K1C SLC43A2 PIK3R3 INPP4B SLC29A1 SLC27A3 SLC4A5 GPX1 MTHFD1L HAS2 PIK3CB SLC7A5 INPP5D

Column: media-8.xlsx-EV7D-Gene_Symbol
Caption: target metabolic reactions mapped to 81 genes and 14 are targeted by known drugs (**Table EV7A**)
Genes (45): UCK2 SLC29A1 SLC8A3 INPP5B SLC29A2 SLC6A9 SYNJ1 SLC36A1 PIK3CB SLC4A5 GUK1 PYCR2 SLC25A20 GPX1 SLC16A10 PIKFYVE PIP5K1B PIK3C2A PIK3CA PIK3R3 SLC7A6 GAD1 INPP5E SLC38A2 SLC27A3 SLC43A2 HAS2 PIK3C2G PIK3R1 PLA2G4A ACE2 SLC27A1 INPP4B MTHFD1 INPP5D TMPRSS2 MTHFD1L NME6 PIK3R2 SLC1A4 PIP5K1C PCYT2 SLC7A5 PYCR1 INPPL1
